Paper: PMC8443595 (part 2 of 4)
Gene lists read by software from the paper's tables and supplementary files (Rummagene). Names were converted to human gene symbols, whatever the organism studied; row order is not kept.

Column: 41598_2021_97418_MOESM2_ESM.xlsx-Panic_Disorder-PPIs-Protein_1
Caption: (BioGRID)60. The GAD, SAD, PTSD, specific phobia, OCD, and panic disorder interactomes (Supplementary Data **S1**)  Supplementary Information 2
Genes (573): A2M, ACE, ACP1, ACTG1, ACTN1, ACTN2, ACTN3, ACTN4, ADA, ADCY5, ADORA2A, ADRA1A, ADRA2A, ADRB1, ADRB2, AGT, AGTR2, AIMP2, AKR1C1, AKR1C3, ALB, ANP32A, APOA1, APOE, APP, APTX, ARF1, ARF6, ARFGAP1, ARFGEF2, ARID1A, ARIH2, ARL6IP1, ARNT, ARSF, ASIC1, ASS1, ATF1, ATP12A, ATP7B, ATXN1, ATXN3, AVP, AVPR1B, AZI2, B2M, BAG6, BCAS2, BCL2L11, BDKRB2, BDNF, BEX3, BGN, BIRC2, BIRC3, BMF, BMI1, BMP2, BMP4, BMP6, BMP7, BRCA1, CALCOCO1, CALCR, CALM1, CALR, CAMK2D, CAMK2G, CANX, CBL, CCK, CCKAR, CCKBR, CCNA1, CCNA2, CD1B, CD22, CD8A, CDC20, CDC25B, CDC27, CDC34, CDC37, CDK1, CDK2, CDKN1A, CDKN2A, CEP63, CHD3, CHERP, CHUK, CKMT2, CKS1B, CKS2, CLK2, CLTA, CLU, CNTF, COMT, COPB1, COPB2, COPS5, COPS6, CPE, CREB1, CREBBP, CREM, CRH, CRHR1, CRHR2, CRK, CRMP1, CRP, CRYAB, CRYBA2, CSF1, CSNK1A1, CSNK2A1, CSNK2A2, CTAG1B, CTBP1, CTDP1, CTNNBL1, CTSB, CTSD, CTSE, CWC15, CYLD, CYP2C18, CYP2C8, CYTH2, CYTH3, DAO, DBI, DCN, DDR1, DDX3X, DEAF1, DISC1, DLG4, DLGAP1, DMD, DNAJA1, DNAL4, DNM2, DNMT1, DPP4, DRD2, DRD4, DSC1, DSG1, DSP, DUSP14, DYNC1I1, DYNLL1, DYNLL2, ECSIT, EFNA1, EFNA5, EFNB1, EFNB2, EGFR, EIF2B1, ELANE, ELAVL1, ELK3, ELN, EP300, EPB41, EPHB1, EPHB6, EPN2, ERBB2, ESR1, EWSR1, F10, FARSA, FBLN1, FBLN2, FBN1, FBN2, FBXL12, FGFR1, FHL1, FHL5, FKBP5, FOSL1, FOXG1, GABARAPL2, GABRA1, GABRA6, GABRB3, GAD1, GAD2, GADD45G, GAL, GALR1, GALR2, GBA1, GCDH, GCK, GGA3, GIT1, GLO1, GLP1R, GLRB, GLUL, GNA11, GNA15, GNAI1, GNAI2, GNAI3, GNAO1, GNAQ, GNAS, GNAZ, GNB1, GNB5, GNG2, GPHN, GPM6A, GPR26, GPRASP1, GPRIN2, GRB10, GRB2, GRB7, GRIK2, GRK2, GRK5, GRP, GSK3A, GSK3B, GTF2B, GTF2IRD1, HAAO, HBB, HDAC1, HLA-B, HLA-DMA, HLA-DQA2, HLA-DQB1, HLA-DRA, HLA-DRB1, HMBOX1, HMGB1, HMGB2, HNF4A, HNRNPA2B1, HNRNPD, HOMER3, HP, HRAS, HSP90AA1, HSP90AB1, HSPA1A, HSPA5, HSPA8, HSPB1, HTR1A, HTR1B, HTR2A, ID2, IDE, IFIT3, IFIT5, IGF1R, IGFBP7, IKBKB, IKBKE, IKBKG, IL10, IL10RA, IL10RB, IL7R, INS, INSR, IRAK1, IRF3, IRF5, ISOC1, ITGAM, ITGB2, JAK2, JUN, JUNB, KAT2B, KCNJ11, KLF9, KLHL27, KLK8, KMT2A, KRT1, KRT14, KRT15, KRT31, KRT40, KRT8, KRTAP5-9, KTN1, LAMC3, LBR, LDHA, LDHB, LGALS3, LIG1, LITAF, LMO4, LONP1, LOXL1, LOXL4, LRP1, LRP2, LSAMP, MAD2L1, MAFF, MAGEA1, MAGEA11, MAGEA12, MAGEH1, MAOA, MAP1A, MAP2, MAPK1, MAPK10, MAPK14, MAPK3, MAPK6, MAPK8, MAPK9, MAPT, MASP1, MAST1, MBL2, MBP, MC4R, MECP2, MEOX2, MEP1A, MEP1B, MME, MRPL28, MSX1, MTMR6, MTNR1A, MTUS2, MVP, MYC, MYH6, MYH9, MYO5A, NCAM1, NCK1, NCOA1, NCOA3, NCOR1, NCOR2, NDC80, NDUFB10, NEDD4, NEFM, NFKBIA, NGFR, NINL, NIPSNAP1, NME3, NOS3, NPFF, NPPA, NPR1, NPY, NPY1R, NPY2R, NPY5R, NR0B1, NR1H2, NR5A2, NTAQ1, NTF3, NTM, NTRK2, NTRK3, NUDT21, PAK1, PAXIP1, PCBD1, PCMT1, PCNA, PDE4B, PEPD, PEX5, PGR, PIAS1, PIAS2, PIAS3, PICK1, PIN1, PJA1, PKD1, PKP1, PLCG1, POLR2A, POT1, POU2F1, POU2F2, PPM1A, PPM1B, PPM1F, PPP1CA, PPP1CC, PPP2CA, PPP2CB, PPP2R1A, PPP3CA, PPP3CB, PPP5C, PRAM1, PRDX2, PRKACA, PRKCA, PRKCB, PRKCD, PRKCE, PRKCG, PRKCSH, PRKDC, PRKG1, PRKN, PRMT2, PRMT5, PRNP, PRPF40A, PRTN3, PSAP, PSEN1, PTEN, PTK7, PTPN1, PTPN11, PTPN12, PTPN3, PTPN6, PTPRC, PXN, RAB2A, RABAC1, RACK1, RAD23B, RAP1B, RASGRF1, RASGRP3, RB1, RBBP6, RBM23, RBM39, RCBTB2, REEP5, RELA, RGS2, RGS7, RHEB, RIDA, RNF11, RNF4, RORB, RPL11, RPL4, RPS6KA3, S1PR1, S1PR3, SCARB1, SCN5A, SECISBP2L, SGCB, SGCE, SGTA, SH3GL3, SHBG, SHC1, SIAH2, SKAP1, SKI, SKIL, SLC6A2, SLC6A4, SMAD1, SMAD2, SMAD3, SMAD4, SMAD5, SMAD9, SMARCA2, SMARCB1, SMARCD1, SMARCE1, SMURF1, SNRNP70, SNTA1, SNW1, SORBS1, SP100, SPI1, SPINK1, SPP1, SQSTM1, SRC, SRPK1, SRPK2, SRSF1, SRSF2, STAT1, STX1A, TAC1, TAC3, TACR1, TAF4, TANK, TBC1D15, TBC1D17, TBK1, TBL1X, TBP, TCF3, TCF4, TDG, TERF1, THAP10, TINF2, TK1, TNS2, TOP1, TP63, TPH1, TRA, TRAF2, TRAF3IP2, TRB, TRIM21, TRIM23, TRIM24, TRIM27, TRIP13, TRIP6, TSPO, TSPOAP1, TYRO3, UBC, UBE2I, UBE2W, UBE3A, UBQLN1, UBQLN4, UCHL1, UCHL5, UPF2, USP7, VIM, WASL, WBP4, XIAP, XRCC5, XRCC6, XRN2, YBX1, YWHAB, YWHAH, YWHAQ, YWHAZ, YY1, ZBED1, ZBTB48, ZHX1, ZYX

Column: 41598_2021_97418_MOESM2_ESM.xlsx-Panic_Disorder-PPIs-Protein_2
Caption: (BioGRID)60. The GAD, SAD, PTSD, specific phobia, OCD, and panic disorder interactomes (Supplementary Data **S1**)  Supplementary Information 2
Genes (675): ABCC9, ACD, ACE, ACIN1, ACTN2, ACTN3, ADAMTS4, ADORA2A, ADRB1, AGO3, AGTR2, AGTRAP, AIMP2, AKAP5, AKR1C3, ANKH, ANKS1B, ANP32A, APEX2, APOE, APP, APTX, ARF6, ARFGAP1, ARFGEF2, ARHGEF4, ARID1A, ARIH2, ARL6IP1, ARSI, ASCC2, ASS1, ATF7IP, ATP13A2, ATXN1, ATXN3, AVPR1B, AZI2, B2M, BACE1, BAG6, BATF3, BBS10, BCAS2, BCL2L11, BDKRB2, BDNF, BEX3, BGN, BMF, BMP4, BMP7, BRCA1, C1RL, CADPS2, CALCOCO1, CALM1, CALR, CAMK2D, CAMK2G, CASP8AP2, CCKAR, CCKBR, CCNA1, CCNA2, CD163, CD1B, CD8A, CD93, CDC14A, CDC20, CDC25B, CDC27, CDC37, CDK1, CDK2, CDKL3, CDKL5, CDKN1A, CDKN2A, CELSR1, CEP126, CEP19, CEP63, CHERP, CKS1B, CKS2, CLIC6, CLK2, CLNK, CLU, CMTM5, CNTF, COMMD8, COMT, COPB1, COPB2, COPS5, COPS6, CPE, CPEB2, CREB1, CREB3L1, CREBBP, CREM, CRHR1, CRHR2, CRK, CRYAB, CSNK1A1, CSNK2A1, CSNK2A2, CTBP1, CTDP1, CTDSP2, CTNNBL1, CTSB, CTSD, CTSE, CUEDC2, CWC15, CWF19L2, CYP2C18, CYP2C8, CYTH2, DAOA, DAP3, DBI, DCN, DDX17, DDX3X, DDX54, DEAF1, DISC1, DLG4, DLGAP1, DMD, DNAJA1, DNAL4, DNM2, DNMT3L, DOK5, DPP4, DRD2, DSG1, DSP, DUSP10, DUSP14, DUSP15, DUSP18, DUSP19, DUSP21, DUSP26, DUSP29, DYNC1I1, DYNLL1, DYNLL2, ECSIT, EFNB2, EGFR, EIF2B1, EIF3F, EIF3L, ELAVL1, ELK3, ELN, EMP3, ENPEP, EP300, EPB41, EPHB1, EPHB6, EPN2, ERBB2, ESR1, EWSR1, F11R, FAM161A, FARSA, FBLN1, FBLN2, FBN1, FBN2, FBXL12, FCN1, FGFR1, FHL5, FKBP10, FKBP5, FOSL1, FOXG1, FRS2, FXYD7, FZD5, GABARAPL2, GABBR2, GABRA1, GAD1, GAD2, GADD45G, GAL, GALR2, GCDH, GDE1, GGA3, GHRL, GIT1, GLP1R, GLRB, GLUL, GNA11, GNA15, GNAI1, GNAI2, GNAI3, GNAO1, GNAQ, GNAS, GNAZ, GNB1, GNB5, GNG2, GPHN, GPR151, GPRASP1, GPRIN2, GRB10, GRB2, GRB7, GRIK2, GRK2, GRK5, GRP, GRPR, GSK3A, GSK3B, GTF2B, GTF2IRD1, H3C15, HAAO, HAUS5, HDAC1, HIPK2, HLA-B, HLA-DQB1, HLA-DRA, HLA-DRB1, HMBOX1, HMGB1, HMGB2, HNF4A, HNRNPA2B1, HNRNPD, HOMER3, HP, HRAS, HSP90AA1, HSP90AB1, HSPA1A, HSPA5, HSPA8, HSPB1, HTATSF1, HTR1A, HTR1B, HTR1D, HTR2A, HTR3A, HTRA1, ID2, IDE, IER3IP1, IFIT3, IFIT5, IGF1R, IHO1, IKBKB, IKBKE, IKBKG, IL10, IL10RA, IL10RB, IL32, IL7R, ILKAP, INPP5K, INS, INSR, INTS1, IQSEC1, IRAK1, IRAK3, IRF3, IRF5, ITGAM, ITGB2, JAK2, JDP2, JUN, JUNB, KAT2B, KCNIP3, KCNJ9, KIDINS220, KIR3DL1, KIR3DS1, KLHL12, KLK8, KLRD1, KMT2A, KRT1, KRT14, KRT15, KRT31, KRT40, KRT8, KRTAP3-2, KRTAP5-9, LAMC3, LCAT, LDAF1, LDHA, LDHB, LDLR, LGALS3, LIG1, LILRB1, LILRB2, LITAF, LMO4, LONP1, LOX, LOXL1, LOXL4, LRFN1, LRIF1, LRP1, LRP2, LRP8, LYZ, MAD2L1, MAFF, MAGEA1, MAGEA11, MAGEA3, MAGEH1, MAL2, MANEA, MAP1A, MAP2, MAP3K13, MAPK1, MAPK10, MAPK14, MAPK3, MAPK6, MAPK8, MAPK9, MAPT, MASP1, MASP2, MAST1, MBL2, MBP, MBTPS1, MC4R, MECP2, MEOX2, MEP1A, MEP1B, METTL18, MFAP2, MID1IP1, MME, MON1A, MORN3, MRPL28, MSX1, MTMR1, MTMR10, MTMR6, MTMR9, MTNR1A, MTUS2, MVP, MYC, MYH6, MYH9, MYO5A, NAMPT, NCAM1, NCK1, NCOA1, NCOA3, NCOR1, NCOR2, NDC80, NDRG1, NDUFB10, NEDD4, NEFM, NEGR1, NFKBIA, NGFR, NID2, NINL, NIPSNAP1, NLGN3, NME3, NOS3, NPFF, NPFFR2, NPL, NPPA, NPR1, NPR2, NPR3, NPY, NPY1R, NPY2R, NPY5R, NR1H2, NR5A2, NTAQ1, NTF3, NTM, NTRK2, NTRK3, NUDT21, NUPR1, PAK1, PAM16, PAXIP1, PCBD1, PCMT1, PCNA, PDCD4, PDE4B, PELI2, PEX5, PGR, PIAS1, PIAS2, PIAS3, PICK1, PIN1, PJA1, PKD1, PKP1, PLCG1, PLEKHA6, PLTP, PMCH, POLR2A, PON2, POT1, POU2F1, POU2F2, PPM1A, PPM1B, PPM1F, PPM1K, PPP1CA, PPP1CC, PPP1R9B, PPP2CA, PPP2CB, PPP2R1A, PPP3CA, PPP3CB, PPP5C, PRAG1, PRAM1, PRDX2, PRKACA, PRKCA, PRKCB, PRKCD, PRKCE, PRKCG, PRKCSH, PRKD2, PRKDC, PRKG1, PRKN, PRMT2, PRMT5, PRNP, PRPF40A, PRPF40B, PRTN3, PSAP, PSEN1, PTEN, PTK7, PTPN1, PTPN11, PTPN12, PTPN3, PTPN6, PTPN7, PTPRC, PTPRR, PXN, PYY, RAB2A, RABAC1, RACK1, RAD23B, RAP1B, RASGRF1, RASGRP3, RB1, RBBP6, RBM23, RBM39, REDIC1, REEP5, RELA, RGS2, RGS20, RGS7, RHEB, RHOU, RIN3, RNF11, RNF181, RNF32, RNF4, RORB, RPL11, RPL4, RPS6KA3, S1PR1, SCAF11, SCARB1, SCN5A, SDK2, SGCE, SGCZ, SGTA, SH3GL3, SHBG, SHC1, SHC2, SIKE1, SIN3A, SKAP1, SKI, SKIL, SLC6A2, SLC6A4, SMAD1, SMAD2, SMAD3, SMAD4, SMAD5, SMAD9, SMARCA2, SMARCB1, SMARCD1, SMARCE1, SMURF1, SMURF2, SNAPIN, SNRNP70, SNRPC, SNTA1, SNW1, SORBS1, SORT1, SOSTDC1, SOX18, SP100, SPI1, SPINK1, SPP1, SQSTM1, SRC, SRPK1, SRPK2, SRSF1, SRSF10, ST13, STAT1, STK3, STX1A, STYX, SUMO4, SYTL4, TAC1, TAC4, TACR1, TAF1B, TAF4, TANK, TBC1D15, TBC1D17, TBK1, TBL1X, TBL1XR1, TBP, TCF3, TCF4, TDG, TERF1, TFF3, TGM2, TICAM1, TIMM29, TINF2, TK1, TNS2, TOP1, TP63, TPH1, TPTE, TPTE2, TRA, TRAF2, TRAF3IP2, TRB, TRIB3, TRIM21, TRIM23, TRIM24, TRIM27, TRIP13, TRIP6, TSPAN15, TSPOAP1, TUBB2B, TXNDC17, TYRO3, UBC, UBE2I, UBE2W, UBE3A, UBQLN1, UBQLN4, UBR5, UCHL1, UCHL5, UCN, UCN2, UCN3, UPF2, USP4, USP7, VIM, VKORC1, VLDLR, VPS29, WASL, WBP4, WDR74, XRCC5, XRCC6, XRN1, XRN2, YBX1, YWHAB, YWHAH, YWHAQ, YWHAZ, YY1, ZBED1, ZBTB17, ZBTB48, ZDHHC17, ZHX1, ZNF558, ZNF579, ZRANB2, ZYX

Column: 41598_2021_97418_MOESM2_ESM.xlsx-PTSD-PPIs-Protein_1
Caption: (BioGRID)60. The GAD, SAD, PTSD, specific phobia, OCD, and panic disorder interactomes (Supplementary Data **S1**)  Supplementary Information 2
Genes (1599): A2M, ABCC1, ABL1, ABL2, ABLIM1, ABLIM3, ACACA, ACD, ACE, ACSL1, ACTA1, ACTB, ACTC1, ACTG1, ACTN3, ACTN4, ACVR1, ADA, ADAM17, ADAM9, ADAP1, ADCY3, ADCY5, ADCY8, ADCYAP1, ADCYAP1R1, ADD3, ADORA2A, ADRA1A, ADRA1B, ADRA1D, ADRA2B, ADRB1, ADRB2, ADRB3, AGO1, AGO2, AGT, AGTR1, AGTR2, AHR, AHSA1, AIFM1, AIMP2, AIP, AIPL1, AKAP13, AKAP9, AKT1, AKT2, ALB, ALDH9A1, ALDOA, ALOX12, ALOX5, ALYREF, ANK3, ANKRD55, ANXA1, ANXA2, ANXA7, AP1B1, AP1M1, APAF1, APCS, APEX1, APLP2, APOB, APOE, APP, AQP2, AR, ARF4, ARFGAP1, ARG1, ARHGAP5, ARHGDIA, ARID1A, ARID5A, ARNT, ARPC5, ARR3, ARRB1, ARRB2, ASGR1, ASGR2, ASH2L, ASMTL, ATF1, ATF3, ATF4, ATF7IP, ATM, ATN1, ATOX1, ATP12A, ATP1A1, ATP1B1, ATP1B3, ATP2A2, ATP2B1, ATP2B2, ATP2B4, ATR, ATRIP, ATRX, ATXN1, AUP1, AURKA, AURKC, AVEN, AVP, AVPR1A, BABAM1, BACE1, BACH1, BAD, BAG1, BAG3, BAG4, BAG6, BAK1, BANP, BAP1, BARD1, BAX, BBS4, BCAP31, BCAR1, BCAS2, BCAS3, BCL2, BCL2A1, BCL2L1, BCL2L11, BCL2L2, BDKRB2, BDNF, BECN1, BFAR, BGN, BID, BIK, BIRC2, BIRC5, BLK, BLOC1S1, BMAL1, BNIP2, BNIP3, BNIP3L, BPGM, BRAF, BRAP, BRCA1, BRCA2, BRCC3, BRD7, BRINP1, BRME1, BRMS1, BTF3, BTG2, BTK, BTRC, C1QA, C1QBP, CADPS, CADPS2, CALM1, CALM2, CALM3, CALR, CAMK1, CAMK2A, CAMK2B, CAMK2G, CAMK4, CANX, CAP2, CAPN2, CAPZA1, CARHSP1, CASK, CASP1, CASP2, CASP3, CASP4, CASP8, CASR, CAV1, CAV3, CAVIN2, CBL, CBX1, CBX3, CBX5, CCDC120, CCKBR, CCN2, CCNA1, CCNA2, CCNB1, CCNC, CCND1, CCNG1, CCNH, CCNT1, CCT2, CCT4, CCT5, CD247, CD4, CD5, CD53, CD81, CD9, CDC25B, CDC25C, CDC27, CDC37, CDC42, CDC5L, CDC73, CDH1, CDK1, CDK11B, CDK16, CDK2, CDK4, CDK5R1, CDK7, CDK8, CDK9, CDKN1A, CDKN1B, CDKN2A, CDKN2D, CEACAM1, CEBPA, CEBPB, CENPB, CEP44, CFH, CFL1, CFL2, CFTR, CHAT, CHEK1, CHEK2, CHPF, CHRD, CHUK, CIRBP, CISH, CKM, CKS1B, CKS2, CLK2, CLNS1A, CLOCK, CLU, CMA1, CNN1, CNR1, CNTF, COL1A1, COMT, COPS5, COPS6, CORO1A, CORO1B, CPE, CPNE1, CPT1A, CPT1B, CREB1, CREBBP, CREM, CRH, CRHR1, CRHR2, CRK, CRKL, CRP, CRY1, CRY2, CRYAA, CRYAB, CSF1, CSK, CSNK1A1, CSNK1D, CSNK1E, CSNK2A1, CSNK2A2, CSNK2B, CSRP1, CSTF1, CTBP1, CTBP2, CTLA4, CTNNB1, CTSB, CUL4B, CXCL1, CYCS, CYFIP1, CYFIP2, CYP2C18, CYP2C8, CYP3A4, CYRIB, CYTH2, DAP3, DAPK1, DAPK3, DARS1, DAXX, DAZAP2, DBF4, DBH, DBN1, DBP, DCN, DDB1, DDN, DDX1, DDX17, DDX3X, DDX42, DDX5, DES, DGKD, DHFR, DHPS, DHX9, DICER1, DIS3, DLC1, DLG2, DLG4, DLGAP2, DLX3, DMTN, DNAJA1, DNAJA3, DNAJB1, DNAJB4, DNAJC30, DNAJC7, DNM1, DNMT1, DNMT3A, DNMT3B, DOCK3, DOK4, DRD2, DRD3, DSN1, DSTN, DTNB, DUSP2, DUT, DVL2, DYNC1H1, DYNLL1, DYNLT1, DYRK2, E2F1, E2F4, E2F6, ECSIT, ECT2, EDF1, EED, EEF1A1, EEF1B2, EEF1D, EEF1G, EEF2, EFHC2, EFNB3, EGFR, EGLN1, EGR1, EHHADH, EHMT2, EIF2AK2, EIF2B1, EIF2S1, EIF3B, EIF3I, EIF4A1, EIF4A2, EIF4A3, EIF4E, EIF4EBP1, EIF5A, EIF5B, EIF6, ELAVL1, ELK1, ELK4, ELN, ELOA, EMD, EMP3, ENO1, ENTPD5, ENTREP1, EP300, EPAS1, EPB41, EPB41L1, EPB41L2, EPM2AIP1, EPN2, EPOR, EPRS1, ERAL1, ERBB2, ERBB3, ERBB4, ERCC5, ERCC6, ERG, ERN1, ESR1, ESR2, ESRRA, ESRRB, ESS2, ETS1, ETS2, EWSR1, EXOC5, EXOSC1, EXOSC10, EXOSC2, EXOSC4, EXOSC5, EXOSC6, EXOSC7, EXOSC8, EXOSC9, EZH2, EZR, F10, F2, F3, F8, F9, FAAH, FABP4, FADD, FAF1, FAM161A, FAM184A, FANCA, FANCC, FANCD2, FARSA, FAS, FBL, FBXL12, FBXO25, FBXO7, FCGR1A, FCGR2A, FCGR2B, FES, FEZ1, FEZ2, FGFR1, FGG, FHL2, FHL3, FKBP1A, FKBP3, FKBP4, FKBP5, FKBP6, FKBP8, FLI1, FLII, FLNA, FLNC, FLT4, FMR1, FN1, FNIP1, FOS, FOXG1, FOXK2, FOXO1, FOXO3, FOXO4, FRS3, FSCN1, FSD2, FSHR, FTH1, FUBP1, FXR1, FXR2, FYN, GABRB3, GABRG2, GABRR1, GABRR2, GADD45A, GADD45B, GADD45G, GAPDH, GAS7, GCC1, GCDH, GFAP, GFI1B, GFPT1, GGA1, GGA2, GGA3, GGN, GHR, GIPC1, GJA1, GJA4, GJB1, GLI3, GLP1R, GLUD1, GLUL, GMFB, GMPPA, GNA11, GNA12, GNA15, GNAI1, GNAI2, GNAI3, GNAO1, GNAQ, GNAS, GNAZ, GNB1, GNB2, GNB5, GNG2, GNPDA1, GOT2, GPM6A, GPR26, GPR37, GPRASP1, GRB2, GRIA1, GRIA2, GRIA3, GRIA4, GRIN1, GRIN2A, GRIN2B, GRK1, GRK2, GRK3, GRK4, GRK5, GRK6, GRM1, GRM5, GSE1, GSK3A, GSK3B, GSN, GTF2B, GTF2E2, GTF2H1, GTF2I, GTF3C1, GTF3C4, GUCY1B1, GZMA, H1-1, H1-2, H1-3, H1-4, H1-5, H1-6, H2AC16, H2AC20, H2AC4, H2AX, H2BC21, H3-3A, H3-3B, H3-4, H3C1, HAND1, HAND2, HAX1, HBS1L, HCK, HDAC1, HDAC2, HDAC3, HDAC4, HDAC5, HDAC6, HDAC9, HDLBP, HERC2, HES1, HGF, HIF1A, HIF3A, HIVEP1, HLA-A, HLA-DMB, HMGA1, HMGA2, HMGB1, HMGB2, HMGN1, HMGN2, HMMR, HMOX1, HMOX2, HNF4A, HNF4G, HNRNPA1, HNRNPA2B1, HNRNPAB, HNRNPC, HNRNPD, HNRNPK, HNRNPU, HOXC11, HPRT1, HRAS, HSD17B4, HSD3B7, HSF1, HSP90AA1, HSP90AB1, HSP90B1, HSPA1A, HSPA4, HSPA5, HSPA8, HSPB1, HSPB2, HSPD1, HTR1A, HTR1B, HTT, HUWE1, ICAM1, IDE, IFI16, IFIT3, IFIT5, IFNA1, IFNG, IFNGR1, IFNGR2, IGF1R, IKBKB, IKBKE, IKBKG, IL12A, IL12B, IL12RB1, IL12RB2, IL15, IL1B, IL1R1, IL1RAP, IL2, IL2RA, IL2RB, IL2RG, IL6, IL6R, IL6ST, IL7R, ILF3, ING1, INPP1, INSR, IRAK1, IRF1, IRF2, IRF3, IRF4, ISL1, ITGA5, ITGAL, ITGAM, ITGB1, ITGB2, ITGB3BP, ITGB4, ITPKA, ITPKB, ITPR1, ITPRID2, JAK1, JAK2, JAK3, JUN, JUNB, JUND, JUP, KARS1, KAT2B, KAT5, KCNE1, KCNE3, KCNF1, KCNJ1, KCNJ6, KCNK3, KCNQ2, KDM1A, KDM5A, KDR, KEAP1, KHDRBS1, KIAA0513, KIDINS220, KIF1A, KIF1B, KIT, KLF4, KLF5, KLF6, KMT2A, KPNA1, KPNA2, KRAS, KRT10, KRT18, KRT19, KRT31, KRT40, KRT5, KRT8, KRTAP10-8, KRTAP5-9, LAMA4, LAMC3, LAMTOR5, LASP1, LATS2, LCAT, LCK, LCN1, LDB1, LDHC, LDLR, LDOC1, LEP, LGALS13, LIG1, LIG4, LITAF, LMAN1, LMNA, LMNB1, LMO3, LMO4, LMO7, LONP1, LONRF1, LOXL4, LPXN, LRIF1, LRP1, LRP2, LRP8, LSM1, LSM7, LSM8, LTF, LYN, MAD1L1, MAGEA1, MAGEA2, MAGED1, MAN2C1, MAP1A, MAP1B, MAP2, MAP3K1, MAP3K14, MAP3K3, MAPK1, MAPK11, MAPK14, MAPK3, MAPK6, MAPK7, MAPK8, MAPK8IP2, MAPKAP1, MAPKAPK2, MAPT, MARCKS, MAST1, MBP, MBTPS1, MC4R, MCAM, MCL1, MCRS1, MDC1, MDM2, MDM4, MECP2, MED1, MED12, MED14, MED17, MED20, MED21, MED23, MED24, MED27, MED6, MED7, MEN1, MEOX1, MEOX2, MEP1A, MEP1B, MET, MGMT, MID2, MIF4GD, MIS12, MKNK2, MKRN3, MLH1, MLLT3, MME, MMP17, MMP2, MNAT1, MOCS3, MPDZ, MPG, MPHOSPH6, MRE11, MRGBP, MRPL4, MRPS18B, MS4A1, MS4A2, MSH2, MSH3, MSH6, MSN, MSX2, MT-ATP8, MT-ND1, MTA1, MTA2, MTCH2, MTNR1A, MTOR, MTREX, MUC1, MVP, MX1, MYBBP1A, MYC, MYD88, MYDGF, MYH6, MYH9, MYLK, MYO1E, MYOC, MYOD1, NAA38, NAB2, NACA, NAP1L4, NBN, NCALD, NCAM1, NCK1, NCK2, NCOA1, NCOA2, NCOA3, NCOA4, NCOA6, NCOR1, NCOR2, NDC80, NDEL1, NDRG1, NDUFA13, NECAB2, NEDD4, NEDD4L, NEFM, NEK6, NF2, NFATC1, NFATC2, NFE2L2, NFKB1, NFKB2, NFKBIA, NFYA, NFYC, NGB, NGFR, NHERF1, NIF3L1, NME1, NME2, NMI, NOC2L, NOL3, NOLC1, NONO, NOS1, NOS1AP, NOS2, NOS3, NOTCH1, NOXA1, NPAS2, NPC2, NPFF, NPM1, NPPA, NPY, NPY1R, NR0B1, NR0B2, NR1D1, NR1D2, NR1H2, NR1H3, NR1H4, NR2C1, NR2C2, NR2E3, NR2F1, NR2F2, NR2F6, NR3C1, NR3C2, NR4A1, NRAP, NRAS, NRGN, NRIP1, NSD1, NSD2, NSD3, NSF, NSL1, NSMAF, NTAQ1, NTF3, NTF4, NTRK2, NUCLEOLIN, NUDT21, NUFIP2, NUMB, OGG1, ONECUT1, OPRD1, OPRL1, OPRM1, OTUB1, OXT, OXTR, P2RX7, P4HB, PA2G4, PABPC1, PABPN1, PACSIN1, PAFAH1B1, PAFAH1B3, PAK1, PAK2, PAK6, PAM, PARP1, PAWR, PBX1, PCMT1, PCNA, PDCD4, PDE4D, PDE9A, PDGFRA, PDGFRB, PDIA3, PDK1, PDK2, PDLIM5, PDLIM7, PDPK1, PEA15, PEBP1, PEG3, PELP1, PER2, PER3, PEX5, PFDN1, PFDN4, PFKFB1, PFKFB2, PFKM, PFN1, PFN2, PGK1, PGR, PHB1, PHB2, PHF7, PIAS1, PIAS2, PIAS3, PIAS4, PICK1, PIK3CA, PIK3R1, PIK3R3, PIM1, PIN1, PITX1, PIWIL1, PJA1, PKD2L1, PKM, PLA2G2A, PLA2G4A, PLAGL2, PLCG1, PLD1, PLD2, PLEKHF2, PLG, PLK1, PMAIP1, PMF1, PML, PNOC, PNP, POLA2, POLB, POLE, POLR2A, POLR2D, POLR2G, POLR2H, POLR2K, POT1, POU1F1, POU2F1, POU2F2, PPARA, PPARD, PPARG, PPARGC1A, PPARGC1B, PPFIA1, PPIB, PPID, PPIL2, PPL, PPM1A, PPM1D, PPM1E, PPP1CA, PPP1CB, PPP1CC, PPP1R10, PPP2CA, PPP2R1A, PPP2R1B, PPP2R5A, PPP2R5C, PPP2R5D, PPP2R5E, PPP3CA, PPP3CC, PPP5C, PQBP1, PRAM1, PRDM2, PRDX1, PRDX2, PRDX3, PREP, PRKAA2, PRKAB2, PRKACA, PRKACB, PRKCA, PRKCD, PRKCI, PRKCSH, PRKCZ, PRKD1, PRKD3, PRKDC, PRKG1, PRKN, PRKRA, PRMT1, PRMT2, PRMT6, PRNP, PROC, PROS1, PROX1, PRPF19, PRPF3, PRPF40A, PRTFDC1, PRTN3, PSAP, PSEN1, PSMA1, PSMA3, PSMA6, PSMA7, PSMB1, PSMB4, PSMC3, PSMC5, PSMD1, PSMD10, PSMD11, PSMD4, PSMD9, PSME3, PSPC1, PTEN, PTGDS, PTGES3, PTGIR, PTK2, PTMA, PTMS, PTN, PTPN1, PTPN11, PTPN12, PTPN2, PTPN6, PTPRN, PXN, RAB27A, RAB2A, RAB3A, RAB3GAP2, RAB4A, RAB8A, RABAC1, RABL6, RAC1, RAC2, RACK1, RAD23A, RAD50, RAD51, RAD9A, RAF1, RALBP1, RAN, RANBP2, RANBP9, RARA, RASD1, RASGRF1, RASSF1, RASSF5, RB1, RBBP4, RBBP6, RBBP7, RBBP8, RBCK1, RBFOX2, RBL1, RBL2, RBM14, RBM39, RBM5, RCC1, RCHY1, RDX, REL, RELA, RFC1, RFWD3, RGS11, RGS17, RGS19, RGS2, RGS3, RGS6, RGS7, RGS9, RHEB, RHO, RHOA, RHOBTB2, RHOD, RHOU, RIPK1, RLIM, RNF10, RNF14, RNF32, RNF4, RNF41, RNF8, RORA, RORB, RORC, RPA2, RPAP3, RPL10, RPL10A, RPL11, RPL13A, RPL15, RPL22, RPL26, RPL36A, RPL4, RPL5, RPL9, RPS27, RPS27A, RPS3, RPS3A, RPS4X, RPS6, RPS6KA1, RPS6KA3, RPS6KA6, RPS6KB1, RPS6KB2, RPS7, RRAD, RRAS, RTN4, RUNX1, RUNX1T1, RUVBL2, RWDD2B, RXRA, RXRB, RYBP, S100A1, S100A10, S100A11, S100A2, S100A4, S100A6, S100B, S1PR1, S1PR3, SAFB, SAMHD1, SCARB1, SCGB1A1, SCNN1B, SCTR, SDC2, SDC4, SDCBP, SDCBP2, SELL, SEMG1, SENP3, SERBP1, SERPINB5, SERPINB9, SERTAD1, SET, SETDB1, SF1, SF3B2, SF3B4, SFN, SFPQ, SGK1, SGTA, SH2B2, SH3GL2, SH3GLB1, SHBG, SHC1, SHC3, SHMT2, SIAH1, SIAH2, SIM1, SIRT1, SIVA1, SKA1, SKIL, SKP1, SKP2, SLC18A2, SLC25A4, SLC2A1, SLC2A4, SLC30A9, SLC34A1, SLC3A2, SLC6A3, SLC6A4, SLC6A9, SMAD2, SMAD3, SMAD4, SMAD9, SMARCA2, SMARCA4, SMARCB1, SMARCC1, SMARCD1, SMARCD3, SMARCE1, SMC1A, SMC3, SMN1, SMURF1, SNAP23, SNAP25, SNCA, SNCG, SNRNP200, SNRNP70, SNTA1, SNX3, SNX6, SOD1, SORBS2, SORT1, SOS1, SP1, SP3, SPAG1, SPAG5, SPC24, SPN, SPP1, SPTAN1, SQSTM1, SRA1, SRC, SREBF1, SREBF2, SRPK1, SRPK2, SRSF11, SRSF3, SSH1, SSX2IP, ST13, STAT1, STAT3, STAT4, STAT5A, STAT5B, STAT6, STAU1, STIP1, STK11, STMN1, STRN, STUB1, STX1A, STX4, STXBP1, SUGT1, SUMO1, SUV39H1, SVIL, SYK, SYN1, SYN2, SYN3, SYNCRIP, SYNJ2BP, SYT1, TADA2A, TADA3, TAF1, TAF10, TAF1B, TAF2, TAF9, TARBP2, TARS1, TBK1, TBP, TBX21, TBXA2R, TCAP, TCEA2, TCERG1, TCF20, TCL1A, TDG, TDO2, TEK, TEP1, TERF1, TERT, TFG, TFIP11, TGFB1I1, TGFBR1, TGFBR2, TGM2, THOC5, THOP1, THRA, THRB, TIAM1, TINF2, TJP1, TK1, TLL1, TMBIM6, TMEM14B, TMF1, TMSB4X, TNF, TNFAIP3, TNFRSF14, TNFRSF1A, TNFRSF1B, TNIK, TNK2, TNNI1, TNNI2, TNNI3, TNNT2, TNP1, TNP2, TNS2, TOMM20, TOMM34, TOP1, TOP2A, TOPBP1, TP53, TP53BP1, TP53BP2, TP63, TP73, TPH1, TPM1, TPM2, TPM3, TPR, TPT1, TRADD, TRAF2, TRAF4, TRAF5, TRAF6, TRAM1, TRIM15, TRIM23, TRIM24, TRIM25, TRIM27, TRIM28, TRIM29, TRIM32, TRIM4, TRIM46, TRIM9, TRIP13, TRIP4, TRPC3, TRPV6, TRRAP, TSC2, TSC22D2, TSC22D3, TSG101, TSHR, TTF1, TTK, TTR, TUBA1B, TUBA1C, TUBA4A, TUBG1, TUFM, TXLNA, TXN, TXN2, TXNRD1, TYRO3, UBB, UBC, UBE2A, UBE2D1, UBE2D2, UBE2D3, UBE2E1, UBE2E2, UBE2E3, UBE2G2, UBE2I, UBE2K, UBE2L3, UBE2M, UBE2N, UBE2U, UBE2W, UBE2Z, UBE3A, UBQLN1, UBQLN4, UBTF, UBXN1, UCHL1, UIMC1, UPF2, USF1, USF2, USHBP1, USP15, USP19, USP2, USP7, VAC14, VCL, VCP, VDAC1, VDAC2, VEGFA, VEGFD, VHL, VIP, VIPR1, VIPR2, VSNL1, VTN, WASF1, WASF2, WASL, WBP2, WFS1, WNK1, WT1, WWC1, WWC3, XBP1, XIAP, XPC, XRCC5, XRCC6, XRN1, XRN2, YBX1, YWHAB, YWHAE, YWHAG, YWHAH, YWHAQ, YWHAZ, YY1, ZBTB16, ZBTB17, ZBTB24, ZFP36, ZFYVE26, ZNF133, ZNF398, ZNF490, ZSCAN21, ZYX
